Paper: PMC12591302
Gene lists read by software from the paper's tables and supplementary files (Rummagene). Names were converted to human gene symbols, whatever the organism studied; row order is not kept.

Column: MOL2-19-3409-s002.xlsx-Supplementary_Table_S2-Supplementary_Table_S2_The_list_of_TaqMan_Gene_and_miRNA_expression_assays
Genes (25): CDK6 IPO8 IGF1R CCNE1 CCND1 CHEK1 MAPK1 PIK3CA GHR SMAD7 CDKN1B MRPL19 CCND3 CDC25A PLK1 ACVR2A PIK3CB CDK4 WEE1 IRS1 NCOR2 SMAD3 CCND2 RARB EIF2B1

Column: MOL2-19-3409-s002.xlsx-Supplementary_Table_S8-Unnamed_2
Genes (2056): DSEL ATXN1 DPP8 ENTPD4 SH3BGRL2 RNF144B C19orf38 KIF5B OSCAR ITGA6 GPRC5A RASGEF1B EPHA7 ARK2N FBXO42 TRIB2 APLP2 RNF8 LPP INCENP MRS2 GPLD1 CMC1 SLC30A1 ZNF148 TMOD2 PDE4D SYT2 MTR DAB1 SGPL1 PAFAH1B2 STX7 CCNT2 IGSF11 ZNF814 SMARCA5 SRSF11 AUNIP TSC1 C2orf69 CSNK1G1 NT5DC1 TSPYL6 ARL8B MOCS1 TYW5 PCYOX1 FAM133B LAMC1 CEP41 SRPRB AMOTL2 HNRNPA2B1 GCLC SSTR3 ITGA10 FAM91A1 DENND2C SLC5A3 KIF5A ST6GALNAC3 RPP14 ZNF709 NEK7 CHEK1 KLHL18 ATP6V0A1 ST6GAL1 RERE ZPLD1 SSH2 MECOM RAB14 BTN2A1 CCDC85C ADAMTS6 TBC1D24 PSTPIP2 HAPLN4 RAPH1 DTNA NUDCD3 ZNF37A ARFGEF2 PTPN2 CAMSAP1 CBLB ZNF844 ARHGAP29 TUB EXOC6B KCNK9 VANGL1 PCDH17 RFX3 ASAP1 SSX2IP MON2 TGFBR3 CNIH4 ZDHHC15 STXBP4 CYLC2 BTN1A1 PCMTD2 C1QL3 ARFGAP2 SYT9 INSR UBR1 CBLL1 NOTO TIFA EPHA5 LMOD1 DCUN1D1 ARPP21 ZNF488 SLC19A1 NR6A1 IPO8 OCLN LSM14A KPNA3 KCMF1 DNAJA2 RNGTT SHANK2 ATP8B4 PM20D2 RAB39B PKHD1 WSB1 ARMC8 RNF138 SORT1 IYD ARHGEF3 PRDM1 C4orf46 SNX27 CDC25A FZD4 ZBTB10 TTC22 ABCB5 NCKAP1 PDCD1 ZNF479 LYRM2 SYT12 ANGPT2 USP31 C5orf24 FTO MAPRE1 AFF1 ATXN1L ROBO2 NKPD1 FGD4 SZRD1 TRIQK MMP16 TMEM120B ZFHX3 FBXO48 TBL1XR1 AGGF1 TRANK1 THOC5 CALCRL TMEM233 THSD4 GIGYF2 IPMK SLC24A3 GRB10 NFIC SMCHD1 SRGAP1 PPM1L LHX4 TMEM154 SETD1B RASSF3 CHIC1 HMBOX1 ZNF154 GALNT4 SERAC1 SEMA3E NCS1 NEO1 BRWD1 ATP2B2 WDR41 CDK6 SF3B3 MCU OTUD3 SGCB DLL1 HSPA12A DDX17 MTMR11 COL8A1 PLAG1 IPPK GABPB1 SLC6A6 MFSD11 IGF1R FSTL4 DLL4 ST18 MCL1 AZIN1 RCN2 ZFYVE1 USP6NL MEGF10 NKTR PRICKLE2 TMEM215 EPB41 SNRNP48 TBC1D23 THAP2 RFC1 FRMPD4 CNOT7 SCN8A CA8 PCDHA6 ATP7A PKP1 FRK ZNF445 MACC1 MALT1 AKAP11 PLXDC1 ABHD2 FGF9 FHL2 LIN28B GTPBP10 GFRA1 ARMC7 ACSL4 ZCCHC3 MAP3K3 ARL3 ERC1 RFFL HIPK2 HBS1L C1D C5orf63 ARL5A FMNL3 BEND3 DHFR RANBP3L RPAP2 IGF2BP3 CLASP1 TARBP2 NACC2 SESTD1 PAG1 RAB6B ATP8A1 SNX13 IFNAR1 CUL5 ARL5B HTR7 RIN2 RCOR1 EPM2AIP1 SORD PDZD8 FIGN FKBP15 BACH1 YWHAG SLC25A37 BMPR1B POLR3F MGA PPP6C KIAA0319 SLC30A8 TTBK2 ITGA9 TNPO1 PPIG XPNPEP3 PDGFRA TNFSF10 SORBS1 ZNF326 PANK1 GSTCD BTN2A2 KDSR NDUFA9 VCL FRMD3 GPC4 MYEF2 FBXO32 YTHDC1 MFSD6 TRIB1 DCLK1 BCL2L11 GRM5 AIPL1 UBN1 HMGA2 SYNRG IFT56 UBE2H ING5 ECHDC1 EVI5 C6orf47 SLC1A2 IRS1 SKI SLC31A1 GOPC SIK1 ZDHHC2 THY1 ATP10B ARHGAP32 ARHGDIA BTC ELL CSDE1 ENAH ESRRG SVEP1 ZDHHC22 ERMP1 KIF1C GPRIN3 SHOC2 POLD3 VAMP1 PRPF40A PRMT2IP LAMP3 H6PD GATAD2A ANKIB1 RASSF8 OTUB2 FBXW7 GGA3 SEC62 C6orf132 DPY19L3 DVL1 JMY GCNT4 ABLIM3 ZNF436 ITGA4 CTNNBIP1 PAPOLB PNRC1 SIK2 PCDHA10 MAPRE2 TTLL9 ERCC2 LONRF2 NAA25 SMAD4 PARP3 PTPRB WDR37 STARD9 RAB3C NUDT5 ST6GAL2 SPATA13 RNF24 LRRC2 CACUL1 TNKS ATXN7 PPARGC1A SLC52A3 CD164 COLEC12 DNAJA4 HIC2 XKR8 PTPN4 MYBL1 FOSL2 ANO5 FAM204A RBBP5 FGD6 RBM33 PAPPA2 LMX1A CNOT6 CEBPG NR5A2 CDS1 RASEF PDPN UPRT MTHFSD SRPK1 UBE2I SMAD7 BTBD3 GLP2R SLC6A14 MYADM DCP2 CPD SLC17A8 LIFR NR2E1 GFAP NAIF1 NUDT4 VTI1B VPS26A TFDP2 AP1AR KIAA0319L ANKRD34C NAA15 CAB39L E2F2 KPNA6 AMIGO1 SERF2 MYT1L ABHD5 BEND6 HNRNPU APH1A LFNG IER3IP1 KDM3B BCAT1 CACNB1 C2CD4A GDPD4 SMG7 MYT1 CBX5 IPO7 VASH1 MAGI2 ITGA3 PDE12 NMT1 PYGO2 SLC16A12 ZNF512B PTPRD TMEM167B CRKL SCN1A UBOX5 ZNF462 RLIM GALNT7 NAV1 ZYG11B SLC10A7 PPM1D USP15 ELOVL7 KCNAB1 TFCP2L1 SLC41A2 ZNF791 ZNF704 PRKCA SNX30 ZNF738 ATL2 SLC1A4 PDGFD KIAA1614 LRRC8B GRIN2B NHLRC3 MLC1 RNF7 NME9 UBE2R2 VSIG10 MAFG KLF13 NIPAL4 AR USP14 SLITRK6 SLC30A4 PLA2G15 TPK1 CDS2 MMS22L AKAP12 AP3M1 UNC119B STK33 JPH1 IBA57 TUBGCP4 GJA5 MAPK1IP1L HAS2 SYNM SBNO1 DDX31 TMEM135 GNPNAT1 THEMIS2 PURB TMEM245 TNFAIP3 SH3PXD2A TTPAL AQR SLC26A4 ARID3A SFXN2 MMP24 DBT RNF141 USPL1 EML4 BCL7A MCFD2 RAP1B RPS6KA3 SEC24A SERTAD4 SESN1 NIPA1 KCNJ12 TRIM24 PPP1R15B AMMECR1 GPCPD1 PLGLB1 AP2B1 PAPPA CDK5R1 SCUBE3 RBMS1 FUT3 RAPGEF4 DDX19A SLC35F1 SEMA5A KLF12 PPTC7 MFN2 PCSK5 MFAP3L UBE2W RNF168 PLXNA4 SLC30A9 EXT2 CBX6 NAA40 SLC26A2 ANK2 GANAB PPARGC1B SOCS2 RFWD3 BTBD7 MAPK9 SENP1 NRP2 PBX1 TXLNB KCNJ11 TCF7 CD40 TJP1 GANC GMPS SLC9A6 BAG4 GLRA3 DDX3X NDST1 PLEKHA1 DAPK2 PRKG1 OLFML2A MTCL3 M6PR PLEKHA3 FAM222B PLXND1 GAS7 EDNRA UBE2G1 PPP1R12B SNAPIN NEDD4 KHNYN ANKRD29 PLCL1 KCNA1 SAE1 POLR1A ZNF555 ELK4 DACH1 SPRYD7 TRIM2 HMGXB4 HLA-DOA RAB11FIP1 DLG3 BAG5 ADAM28 NR4A3 PLAGL2 TAF9B OPTN AIF1L GLS ESPNL TWF1 WNK3 DIS3 ARL10 RAB3B PNPO IL2RB ENDOV GLCCI1 CREBRF UBE2Q1 ITSN1 SMAD5 CCBE1 CCNT1 RUNDC3B ACOX1 BDP1 CDC14B SERPINE1 ZC3H8 SELENBP1 LCLAT1 SIX4 PRDM10 MFAP3 SSR1 SENP2 MLLT3 RAB21 SFMBT1 MIPOL1 LRRC10 CCNG1 ZNF706 CHD9 SLIT2 PCDHA2 RBL1 NUFIP2 RALGPS2 RAD23B ARK2C KDR RAB11FIP2 GCLM DUS1L ITGB1BP1 PPP2R2D SAMD10 PAFAH1B1 EPB41L1 TACC1 VLDLR AXIN2 GABRA4 BCL2L2 MYO19 DRD1 SMARCC1 PERP PTGES3 TXLNG MTDH MARK4 MKNK1 DEPDC5 SEL1L3 STON1 GPR61 IL10RB PLCB1 FOXK1 CELF2 TESPA1 RBM18 APPL1 MTMR4 TMEM87A TMEM167A TMEM47 CHM BCL2 VANGL2 ZRANB1 USP46 POTEM COPS2 SGCD TIAM1 TAOK1 SRGAP2 ZNF776 SAMD8 CYB561 CABLES1 COL11A1 SLC2A13 HOXD1 RPGRIP1L ABHD6 GPR26 GSK3B RGPD6 AUTS2 DICER1 CLDN11 TMTC2 WWC3 PSMB2 HSDL2 HOXA1 ACTR1A BCL9L DEDD UGGT1 CHRM3 FYRD1 SCOC TACR1 LYSMD3 CCNJL PCDHA11 GRM3 DAAM1 GLIPR1 ASAP3 TRIAP1 PSKH1 GIMAP6 UHMK1 SLC4A7 CHL1 BRWD3 DSC3 ANXA11 POGK ZNF831 ADAMTSL3 DMTF1 KCTD21 PGR CCDC6 FREM2 BRCC3 DOT1L DPF3 YOD1 BCL2L10 ABI3BP RASSF2 REEP1 U2SURP ZNF24 RMND5A NXPE3 CHD2 ATP1A2 ANGEL1 WDTC1 UGT8 HS3ST3B1 YY1 RNF125 ZNF629 ST8SIA1 MKRN1 NRAS DCUN1D4 ATP13A3 HOMER1 MEF2A CPED1 RPS6KB1 CMTM4 ITGA1 ALDH1L2 CGGBP1 ATP11B ZNF343 PPP1R11 NINL FGFR3 BNIP2 DNAJC19 DDX6 EDA IKZF2 RAB3D HIF1AN CSPG5 TRIP11 ADRB1 SLC6A4 SKAP2 DNAJB4 CYP4A22 AP5S1 FUNDC2 HECW2 PPP1R9A DEF8 PIM1 ZNF329 CGNL1 SLC9A8 PALD1 DZIP1 ZNF562 NCAM2 UBE2O ATL3 SYNCRIP C4orf33 CCNL1 SLC35F5 LBH AVL9 ANKRD6 CYP26B1 CEP85L PHF20 RC3H1 TBCK ACSL3 SET RBBP4 ANKRD50 PRDM4 FBXO21 KANSL3 SV2C HDLBP NSG1 ZNF780A PEX5L MTHFR ZFYVE27 IGSF3 KCND2 CACNB4 ZNF362 ZNF516 ACTR2 SLC8A2 B4GALT1 RIMS3 FAM76B PAIP2B ARRDC4 SON NEGR1 SARM1 ALKBH8 MTMR3 HDGF SETD7 LRRC55 DESI1 EYA4 ABL2 TMEM178B TANC2 KPNA5 MYO5A CCNE1 TMED8 SULF1 KL ZNF652 DYNC1I1 CHRNA10 SLC25A15 ZBTB43 ANKRD28 TMEM97 FNIP2 FAM107B TADA2A CYTH1 SMC1A MDFIC PPP6R3 ABCC1 TBC1D1 KCNB1 PRLR CTSO CHCHD7 CSNK2A1 KCTD2 STRADB AGPAT4 KLHL3 PLEKHG4B APBB1 AGMAT PGAP1 CENPP DTX4 NAP1L1 CTAGE1 CCNJ PURG WDR91 ASXL2 RBM47 JAKMIP2 MS4A7 ZNF107 GRID2 DNM3 WDR82 OAZ2 ARAP2 AK4 NFAT5 SGK3 PRPH2 FBXO45 FBXW11 SPRED1 XAF1 TRHDE AFF2 RND3 MYO18A IRF4 WDFY3 GJB3 GPN2 UST SPPL3 TCP10L ZNF341 MIER3 NCOR2 SLC39A9 PTDSS1 SORL1 GPD2 IRAK3 GPR107 TNFAIP1 TMEM101 CST9 STX16 TNFSF4 ARHGAP26 FMN1 EXOC5 RFK NUP210 NPY2R MTCL2 GNA12 NFATC3 HCN1 VAPB UBE2J1 TRIM35 MAN1A2 NPAS2 SFMBT2 SLC35D2 SOX6 ENTPD7 TGFA ONECUT2 RBM20 QSER1 ETV3 RALGAPB LMO3 CDC42BPA LRRK1 STRN NPR3 NOVA1 CREM B4GALT6 MTMR1 PDE2A TATDN2 CHP1 RWDD1 SLC25A35 ZBTB34 CEP350 HTT UQCRB ARHGAP18 SCD CAMTA1 SPDYE3 GRIK3 CCND2 FLVCR1 NSUN4 KIAA1958 FMO2 RAB3IP DUSP9 EBF3 RAVER2 MAP2K4 TMEM168 LHX9 GABRA2 MTMR10 YWHAH LIMCH1 ARHGAP21 PBX3 DIXDC1 CORO2A SLAIN2 CD5L PWWP2A IRGQ NOL4 GHR HRK WASL CDK17 FHDC1 CD34 CLOCK ARHGEF10 DCAF4L1 SIDT1 TSPAN18 SALL4 XPO4 FAM199X FRMD1 SESN3 VTCN1 MS4A1 PARP14 RNF38 METTL21A YWHAQ RAP2C UNC5C RAB3GAP2 TNFRSF10A SIKE1 POTEI PCDH15 SOCS5 ERBB4 ZBTB7A TSPAN6 PPP1R3F HELZ LANCL3 IFT57 TGIF2 NSD1 TGFB2 PROKR2 PEAK1 LRRC1 SERBP1 IREB2 SLC25A33 LPGAT1 CEP85 PAX3 CDC42SE1 CDV3 SNX24 KPNA4 VMA12 CASR NFATC2 ENC1 ADCY1 ZBTB44 INTS7 GAN ATXN3 TTC17 SP3 E2F3 UVRAG NXT2 GTF2A1 USP47 KIAA1549L ENTPD1 UNC13C DGKE ALPK3 IL23R SLC24A2 LANCL1 FOXI1 DHRS7 ART4 GLYR1 GPR63 IQCH RSBN1 DIRAS1 TCF21 MANEA REPS2 ATP2B4 PARD6B UBN2 GUCY1A2 STK4 SOCS6 DPY19L1 GATAD2B RFTN2 GCC2 RBM15B PDXDC1 CDH6 LUZP1 PRELID2 ZNF518B ROCK2 POLDIP3 DSTYK UBE2V1 RAB15 SLC23A2 PRNP NCR3LG1 RAB8B DYRK2 ANKS6 MYLK C2CD2 IL7R AGPS SLC16A10 KIF1B ALG1 GABRG2 C1orf21 MBNL1 TRAM2 BCL11A EYA1 LRPPRC FUT4 MAFK C10orf67 ERCC6 GPR68 RNF115 TRIM66 RRAGD LUC7L3 ROR1 KPNB1 TMC6 PDPK1 SIAH1 CEP68 TEF PRKAR2A CBFB RDH11 CUL3 PDP1 FAF1 ITPK1 TBC1D16 DDHD1 ATP11C IL17RD ZC3H6 UBE4A RAB10 TSPYL2 SMG1 GRM7 CALM1 ZNF460 PRKD3 HAUS3 TM4SF18 AGAP1 TADA2B YRDC ZMAT3 GABARAPL1 ZRANB3 TRAF3 PHLPP2 SPRY3 PLXNC1 KLF7 OPCML NRARP CLMN MAP2K1 P4HA2 PHF20L1 PTPRT XKRX ARID2 ICOSLG SP4 ESYT2 PDIA3 DNAJC10 MOSPD1 ATRNL1 NHERF4 EDEM3 L3MBTL4 KLHL31 NRXN1 AHCYL1 ZNF615 PID1 PHIP TSPAN14 C10orf105 SGPP2 MAMSTR ARHGEF15 DYNC1LI2 UBFD1 SEMA3A ZNF543 DMPK CAMK2G ARPP19 EXT1 KPNA1 IL6R SEMA4D COG5 LARP1 PANK2 ATG9A PCDHA1 ELOVL6 OPHN1 RAP1GAP2 RBM7 CHST11 ALS2 CALN1 G3BP2 NFIA ZIC1 TNRC6B ABCG4 SUV39H1 CREBZF ZNF468 DDI2 FGFR1 PDE11A SLC25A23 CFAP263 C3orf70 UBA6 PDE1A PLCXD1 WNT9A CDKN1B BDNF ANKS1A ENY2 ST8SIA2 XKR6 PAK2 SNX16 ATXN7L3 ABI2 PCLO SLC13A3 C1GALT1 SELE IP6K1 DUSP14 EDEM1 ROCK1 KCNQ4 SYTL2 ANO3 STXBP5L NFATC1 CDC37L1 TRIM36 STK35 ZNF572 GPRASP1 CREB1 MSRB3 PRKAR1A MTFP1 ZNF440 ZNF419 CPEB4 BTRC MGAT4A ITGA2 MPI MAP2 SLC46A1 ZNF70 DCAF8 PRRC1 MACROD2 BCL11B ZNF451 ZNF780B ODF2L RNF213 HDX RNF10 ZNF385A NUP50 TP73 HIVEP3 PTPN1 LURAP1L CSRNP3 ZSCAN22 SLC7A2 TARDBP STIM1 RCHY1 TEX2 ZNF609 C9orf72 RAB9B RHOBTB3 ELF5 NFE2L1 RHOBTB2 BAAT MNT ARL15 FOXP2 PAQR5 CLSTN1 ZNF207 PPP2R1A SREK1 ZSCAN29 ADAMTS12 SUCO SLC67A2 PPP1R14C PTPN18 ZNF418 DOK6 BAZ2A STXBP1 ZBTB40 SS18 MAPK8 SLC38A1 SH2D1B EBF1 E2F7 CLDN2 SNX11 AMOT BTAF1 FNDC5 ZNF583 KCNC2 SACM1L ANKRD13C IQGAP1 CALU SAR1A ATG12 KATNAL1 NUAK2 DRAM1 DVL3 CCDC93 HIP1 RTN3 ATXN7L1 ZNF618 INO80D PRKAG2 BACE1 PTPRG ZMYM2 GLT1D1 ADAM10 PTCD3 CREB5 MPC1 DYNLL2 TTC19 PPP2R5E TGOLN2 PIK3CB G3BP1 TSPYL5 RAP2B SRRM4 C14orf180 EIF5A2 IST1 IKBKB PTGR2 NETO2 ANK3 PAWR YAP1 MEGF9 ZBTB46 EPB41L4B GJC1 STYX ZNF850 SLC6A1 GRIK2 PABPC1L2A PIK3CA ATF6 MYB ZEB2 ACSL6 EXPH5 LIN28A RRP8 TP53INP1 PEX10 MIB1 COL12A1 SLC35E1 SLC5A12 PACRG QKI EPG5 CLCN5 TPRG1 LSM11 CACNB2 TP53TG3 DLEU7 CNKSR2 TTC7A LIMD2 UBE2L3 CSNK1G3 SFT2D3 UBL3 GNB5 NEBL RSPO3 MEF2C NTRK2 TNS3 BTLA INTS6 PPP2CA CDH8 MAN1C1 CYP24A1 CTDSPL NECAB3 PLSCR4 OTUD6B TULP4 WNT7A PSMD12 N4BP2L1 BRD10 TOMM20 RRP15 TMEM106B CDC5L MBNL2 ERCC8 CNR2 FOXN3 CUX1 GMFB MEGF8 CSDC2 MAF STAC TTF2 ARNT NPAP1 CDK19 RNF152 RAB1A WEE1 NME6 LHX3 ADAMTS5 FOXQ1 CBL GOLGA1 SLC25A22 PEG10 SREK1IP1 ATXN7L3B RREB1 SEC16B RTN4 ABCA1 ARL6IP6 RASGRF2 FGF1 CYB5B PHTF2 ZC3H12C PDE3A VTI1A ADD2 MRPL22 PTCH1 PRKCB RNF169 FGF2 MTUS1 XIRP2 FAM133A HUNK SYT16 RARB ARPC5L CYP2U1 USP44 ATP6V1A GPR157 ELOVL2 FRS2 USP12 RGS16 VPS53 CDH2 TMCC1 SLC11A2 MAPK1 REEP3 ARHGEF12 PCDHA9 TMPPE ZNF566 FOXO1 PCDHA4 RAB30 VPS33A TEX19 SERP1 C5orf22 SMAD3 NOL12 CADM1 FGD3 TTC38 INTS8 MFAP5 TMEM109 FAT3 PDCD4 AKAP7 EZH1 LIN7C CEP55 NEUROD4 TRIM33 IMPG2 CPSF6 NDUFC2 TGFBR1 MAP1B ZNF449 CBFA2T2 POFUT3 TFEC RORB IPO9 SYNC MAPK4 TIPE3 LDLRAD3 SNCG IGF2BP1 STX17 ZNF80 LPAR3 VGLL3 LRP8 SOX5 ZNF423 SLC38A7 PCYT1A PCGF6 PKN2 PTEN PHACTR2 TMED5 LITAF GTF3C3 TTL AGPAT3 ZEB1 ATM RPP25 BCL2L14 PLEKHA2 APLN LRP2 HPSE2 DCAF17 ACSBG1 SCN4A HS2ST1 SPDYE1 OCRL EYA3 CTDSP2 NRK MKLN1 CAND1 AKAP6 DNMT3A ITPRIPL2 THAP6 CCND1 PLEKHA8 NTNG1 SNRK DHX35 BCLAF1 STARD13 MAPKAPK3 DIP2A RUNX1 SLC44A1 RDX PFKFB4 LDB3 SLC7A11 FER UBE2D4 RAPGEFL1 MEIS2 LDOC1 RAB4B LARP4 MTMR12 ZNF548 WASF3 OTX1 ZKSCAN1 TCTA NLGN1 DNAJC5G SHROOM3 WT1 ZNF101 FAM81A BNC2 PRTG SPIRE1 MMGT1 SHISA7 CLTC PCDH19 KALRN DCAF10 SMARCD1 SPATA17 ZNF81 PDPR QSOX1 TBC1D12 VPS13A CPEB2 KLK10 KCNC3 ITGA8 FAS FKTN POU2F1 TSHZ2 BMPR1A IKZF4 GABRA3 ADCY5 TBPL1 VCPIP1 ZKSCAN5 MMD INHBA WDR26 CAPRIN1 CD247 LIN7A UNC13A FAABTP NOVA2 MTPN TBC1D20 LHFPL2 DNAJC21 FCRL3 FXR1 SEC31B ACVR2A SPRYD3 DYDC2 GRSF1 RLIG1 OPA3 P2RY8 WBP11 GALC FBXO30 SLC38A2 VEZT SRGAP3 TEKT1 RAB6A FSD2 PPP2R5C IDS ZNF606 B3GALT1 CCR7 CPEB3 LRIG2 CA12 AFF4 RGMB KLHL28 CREBL2 AKIRIN1 FOXJ3 CFL2 ZBTB39 COL4A1 PDE7A ZNF677 PTGER3 PAQR3 ZNF577 GPR180 LONP2 USP37 CHAMP1 RNF217 LGI2 TAF8 FNBP1L XPOT PTPRR SIDT2 NR1D2 SMAP1 SMARCD2 DENND5B NAA30 DCTN4 ACACB WIPF2 AJUBA TNFSF15 DCDC2 DIAPH2 RC3H2 PEX13 MAN2A2 MED12L PTCHD1 C21orf91 SLAMF1 ZNRF3 GXYLT1 MGAT5 KCNK2 PIK3R1 CD93 ETS1 KCNA7 ZNF558 STOX2 OSBPL9 AKT3 TC2N PTH1R MOB4 MYCBP MITF CD99L2 SLC2A14 SLC7A8 SLC4A4 FKBP5 PNKD ADAT2 SLC6A5 FAM110C KCND1 ENOX2 KCTD8 BTG2 FAM216B CCDC71L ZNF592 MECP2 KCNS2 HBEGF KCNC4 ETF1 ATRX CHTF8 EIF2AK2 RPE FCRL5 TMPRSS4 ATCAY SPTBN2 TLL1 RABGAP1 KCNQ5 SSBP2 RAPGEF5 SPATA12 DLGAP2 UNC80 SEC22C ZDHHC21 CSRNP2 PLEKHA5 DOLPP1 NEURL1B PCDH18 LCORL MBTD1 PCDH9 TMEM144 LNPEP GGT7 PTBP2 EN2 DCAF5 PCDHA13 IL17RA ITGB8 SLC2A12 MED9 GIT1 ZNF641 UNG KIF5C MYO9A ATP11A PCBP2 ZNF701 UGT3A1 N4BP1 CCND3 PCF11 SNTB2 PURA FNTA HMGA1 RASSF5 RHOQ CAPZA2 SGMS2 RRM2 TP53TG3B CRELD1 PCDH10 LAMTOR3 RYBP EIF5B MRPL30 KCNN4 SNIP1 PRDM5 ITCH CRLS1 ZZEF1 ZNF654 NKAIN1 CC2D1B SYT14 MYO1D XPR1 IFT70A ENPEP MAP3K2 KCNE1 PSEN1 PHKG2 PCDHA3 TMEM132B SATB2 PCDHA7 LGR4 ARL2 PTPN3 SLC39A10 AKT2 SKIDA1 CNOT6L SCN4B XRN1 PHF19 SPIN1 FBXL4 UBE2K HLF PARP11 PSD3 BEND4 ZHX3 EMCN SHISA6 CNNM2 TRPS1 SMAD2 RASGRP1 TK2 LIMD1 CD2AP SERTAD2 MBD2 STK38L ASB1 SRRM1 RPP30 CDHR3 ZC3H7B ST8SIA3 TRIOBP GPN1 FSTL1 EP300 SDC2 THRB DSCAM PYGO1 ILDR2 COBLL1 TSN TTPA ELOVL5 FRMD5 ZSCAN30 TMEM43 MYLK4 MSI2 PNISR ELMOD1 WDR7 PPP1R16B ING3 TTLL7 DCBLD2 HHIP SLFN5 TOX3 ANKRD34A CNGB3 SLC20A2 MBOAT2 TRERF1 PRKAA2 PHF6 UTRN CDK12 IL2RA AADAT TNFAIP8 TRMT5 BCL2L13 SMURF1 VAMP7 BHLHE41 HHAT ARIH1 YWHAZ ARHGAP35 ZDHHC9 TET2 LIPH TSPAN5 TMEM164 POC1B-GALNT4 ETNK1 SLC7A1 SYT13 TP53TG3C AHCYL2 ESRP1 SECISBP2L SMARCA2 BOLL GNG12 BTBD9

Column: MOL2-19-3409-s002.xlsx-Supplementary_Table_10-Supplementary_Table_S10_The_list_of_miRNA_target_genes_Supplementary_Table_S9_prioritised_by_help_of_the_DAVID_database
Genes (200): TP73 STXBP4 NPAS2 PRLR ESRRG LSM14A ENAH CSNK2A1 NEK7 BCL2 MS4A1 PBX1 CHEK1 RAB4B INSR DSC3 CYB561 SMARCC1 SNCG RASSF5 BTC ITGA2 LIN7A HDLBP CEP85L MYT1 SLC9A6 BTN1A1 MTUS1 RRM2 PRKCA SREK1 PERP NCOR2 MTHFR PPM1D TNFSF10 PRDM10 SYTL2 AJUBA MAPRE1 ZFYVE1 JMY CYP2U1 PIK3CB WNT7A TACC1 PPARGC1A CYP24A1 PTEN ROCK2 CAPZA2 ITGB1BP1 CCNG1 KDR AQR SMARCA2 DPF3 BACH1 WEE1 SORT1 E2F2 YWHAH MYO18A SERPINE1 CCNE1 YWHAG TOX3 ATP11B HMGA1 ECHDC1 RHOBTB2 ERCC2 SEC62 CDK6 SNTB2 ATM CDC25A TNFRSF10A DIP2A VTCN1 CCND2 ACVR2A FAS EP300 DSEL CLTC LARP1 SPRYD3 PDIA3 CDK5R1 UBE2I PPP2R5E ITGA3 CD93 ZMAT3 DHFR ESRP1 EPM2AIP1 PTCH1 RPP14 PGAP1 CDC42BPA PCBP2 PGR SOD2 CLMN FCRL3 TBC1D16 MBD2 PIK3CA HCN1 SLC6A4 MAPK9 IRAK3 AXIN2 SVEP1 TNKS SLC52A3 ANGEL1 MAPK8 YWHAQ IL23R ITGA6 CCND1 SRPRB BTLA CDK12 AR IGF1R FOXI1 FNTA GTF2A1 NRP2 SLC6A14 KCNJ11 ATXN3 KPNB1 CCND3 CCNT1 RABGAP1 SLC4A7 TGFBR1 GHR PHF19 ERBB4 SUCO CLASP1 IRS1 PLEKHA8 THEMIS2 PTPRT CTSO SMAD3 ATRX DIXDC1 ARHGAP35 SLC19A1 PPP2R1A SCD LYSMD3 FUT3 PPARGC1B TPRG1 FGFR1 CCR7 MTR ABCA1 GPR157 INHBA SLC23A2 DMTF1 CDKN1B KLK10 SSTR3 UBOX5 RNF7 THSD4 KL ERCC8 KLF7 MEF2C PTPRR MCL1 TRIM24 RAD23B FBXW7 SGK3 TEX2 TMEM97 STK4 PPP1R14C RFC1 SMAD7 ERCC6 MAPK1 TGFB2 USP15 GSK3B TUBGCP4

Column: MOL2-19-3409-s002.xlsx-Supplementary_Table_10-Unnamed_2
Genes (191): ANGEL1 BTN1A1 CDC42BPA THSD4 WNT7A YWHAH MAPK1 YWHAQ TNFSF10 MTHFR KLF7 JMY SMARCC1 STK4 PBX1 TGFB2 MBD2 ATXN3 TUBGCP4 ITGA3 CEP85L ROCK2 INSR CLASP1 PTPRR RFC1 ESRP1 INHBA BCL2 SYTL2 CCND3 LYSMD3 CD93 BACH1 IRAK3 CYB561 GTF2A1 CLTC PIK3CB STXBP4 CHEK1 GPR157 UBOX5 BTC DIP2A FNTA PDIA3 DMTF1 SERPINE1 IL23R FCRL3 CCNT1 CCNG1 CDK5R1 SLC4A7 SORT1 ITGA6 FAS NCOR2 HDLBP SLC52A3 MEF2C SNCG MAPK8 ARHGAP35 TPRG1 RPP14 ATP11B PPP2R5E RAB4B CDK6 SLC9A6 ABCA1 SLC6A4 ITGA2 KPNB1 FOXI1 ERBB4 VTCN1 PLEKHA8 RABGAP1 MCL1 MYO18A CSNK2A1 RAD23B TEX2 PTCH1 PPARGC1B EPM2AIP1 HCN1 DPF3 PRKCA TOX3 TACC1 CAPZA2 SREK1 UBE2I PRLR CDKN1B ATRX WEE1 PPP2R1A SUCO CDK12 EP300 MAPK9 SMAD3 TMEM97 IRS1 ECHDC1 CYP2U1 SPRYD3 PGAP1 RASSF5 SRPRB PHF19 PGR FUT3 ENAH NEK7 ACVR2A SMARCA2 KLK10 ZMAT3 MTUS1 AR ESRRG PTPRT SCD SLC23A2 DSC3 YWHAG DIXDC1 BTLA ERCC2 SLC6A14 LARP1 LIN7A HMGA1 THEMIS2 TGFBR1 RRM2 NRP2 USP15 IGF1R MTR ZFYVE1 SGK3 CCND2 ITGB1BP1 SLC19A1 PPARGC1A AXIN2 AQR CDC25A TP73 CCND1 KL CLMN CCNE1 PPM1D ERCC6 SMAD7 TNFRSF10A RHOBTB2 ATM GHR MS4A1 DHFR TBC1D16 PPP1R14C PIK3CA FBXW7 RNF7 TRIM24 KCNJ11 MAPRE1 SVEP1 PRDM10 PCBP2 SSTR3 CCR7 ERCC8 GSK3B NPAS2 FGFR1 SEC62 CYP24A1 KDR AJUBA PERP
